Source: Rummagene, which extracts columns of genes from supplementary tables. Genes are given as human symbols even where the study used another organism, and not in the table's order.

Genes (44): CDC14B CDC25A CDC25B CDKN3 CILP DLGAP5 DUSP28 DUSP4 DUSP5 ENPP1 ENPP4 FAN1 FBP1 HACD1 HECTD4 MINPP1 MTMR9 NUDT11 NUDT12 NUDT5 PHOSPHO2 PLD3 PLPP3 PPM1A PPM1D PPM1H PPP1R11 PPP1R14B PPP1R3C PPP2CA PPP2R2A PPP2R2C PPP6C PSPH PTP4A3 PTPN13 PTPN14 PTPRB PTPRF PTPRN2 PTPRT PTPRZ1 SACM1L TIMM50
Column: v1.xml-Table_1-Gene

Genes (17): CDC14B CDC25A CDC25B CDKN3 DLGAP5 HACD1 IMPA2 NUDT11 PLD3 PLPP3 PPP1R11 PPP1R14B PSPH PTP4A3 PTPRF PTPRZ1 TIMM50
Column: v1.xml-Table_2-a_Growth_of_triple-negative_and_ER-positive_cell_lines_treated_with_individual_phosphatases_or_control_siLuc

Paper: PMC4873402
